Paper: PMC7379412
Gene lists read by software from the paper's tables and supplementary files (Rummagene). Names were converted to human gene symbols, whatever the organism studied; row order is not kept.

Column: turkjmedsci-50-1015.nxml--Gene
Caption: Described VUS variants in CRC patientsAPCATMBARD1BLMBRCA1BRCA2BRIP1BUB1BCDH1CHEK2EPCAMMLH1MRE11AMSH2MUTYHPALB2PMS1PMS2POLD1RAD50RET
Genes (21): PALB2 RAD50 MUTYH BLM BRIP1 MSH2 MRE11 BRCA1 BARD1 APC EPCAM BRCA2 CHEK2 CDH1 POLD1 MLH1 PMS2 RET PMS1 BUB1B ATM
